Paper: PMC11210482
Source: Rummagene, which extracts columns of genes from supplementary tables. Genes are given as human symbols even where the study used another organism, and not in the table's order.

Column: peerj-12-17584-s001.xlsx-Sayfa1-G
Genes (9): C6orf47 KRT1 KRT3 KRT4 KRT5 LACTB PPT2 SLC46A1 WHR1
